Gene lists read by software from the paper's tables and supplementary files (Rummagene). Names were converted to human gene symbols, whatever the organism studied; row order is not kept.

Genes (9): SCN5A, GJA1, TNNT2, SFRP2, MYH7, RYR2, NPPC, RARB, MYH6
Column: am4c04451_si_001.pdf-2-LAMP5

Genes (48): CNN1, MMP14, CCDC80, LBH, TAGLN2, TNFRSF21, EPS8L2, PLAT, CCL2, FBLIM1, CD74, CDKN1A, TNC, ITGA3, CAVIN1, COL9A3, COL1A1, LMCD1, S100A10, BAMBI, NPPB, COL1A2, ANXA1, CAVIN3, SPINT1, PERP, DSG2, JUNB, PLPP4, ANKRD1, TAGLN, PIEZO1, SERPINE2, IER3, STAP2, TSPAN2, ARHGDIB, ELN, GSN, PDGFA, HSPB1, HSPB8, ANXA11, LYPD1, ACTG2, TGFB1, ACTC1, KRT17
Column: am4c04451_si_001.pdf-3-Unnamed_0; am4c04451_si_001.pdf-5-Unnamed_8

Genes (46): IL32, SFN, TCIM, CAV1, SERPINE1, TFPI2, CD44, S100A16, CLDN4, IGFBP7, TINAGL1, PLP2, DMKN, COL6A3, ANXA2, CAPG, CDKN2B, CDH3, MMP9, ANXA3, GPR87, PLAU, CST6, SPP1, LAMC2, LCP1, RAB25, C19orf33, EPCAM, FN1, CALB2, CD9, S100A6, F2RL1, GAL, KRT7, KRT19, BHLHE40, S100A11, S100A3, CDH1, CLDN7, CLDN6, COXFA4L3, EMP1, ACTA1
Column: am4c04451_si_001.pdf-4-Unnamed_0; am4c04451_si_001.pdf-5-Unnamed_0

Genes (45): LRIG1, FAM117A, MUSTN1, MSH5, EPHA7, DLK1, MEIS1, SKIDA1, GPHN, PAN2, RGMA, ATP1A2, SMOC1, SAPCD1, IFT57, FRZB, CA14, SOX2, NR6A1, CFAP276, ARL4A, IRX3, PAX3, SFRP2, EDNRB, HOXB1, NRCAM, PCDH8, PLP1, ALX1, RARB, MYCN, METTL25B, ACAT2, H4C12, FANCI, MAP2K5, PTPRZ1, C6orf118, BOC, LAMP5, PTN, NPPC, ROBO3, POLD1
Column: am4c04451_si_001.pdf-6-Gene_Symbol

Genes (45): CDC7, TRIM71, FGFR2, ORC1, GREB1, CSKMT, SLC27A5, IFT74, UNG, GREB1L, RAD51AP1, CDCA7, PCLAF, NCAPH, PPP1R1A, SARS2, TMEM97, PRTG, MCM3, DDX11, LIN28A, ZBTB12, NELL2, LMNB1, MND1, GAS1, CCDC160, MCM4, CDT1, GINS2, FAM110B, BRCA1, TMEM47, ALPL, ZEB2, MCM5, NEFM, FGF13, DYNC2H1, SLC25A27, KIF15, HOXA2, DEPDC1B, RMI2, SMIM19
Column: am4c04451_si_001.pdf-6-Gene_Symbol_1

Paper: PMC11261571
